Paper: PMC12506002
Source: Rummagene, which extracts columns of genes from supplementary tables. Genes are given as human symbols even where the study used another organism, and not in the table's order.

Column: mbio.01413-25.nxml-TABLE_1-Cytokine
Genes (6): IFNL3, IL17A, IL17F, IL22, IL27, IL31
